Source: Rummagene, which extracts columns of genes from supplementary tables. Genes are given as human symbols even where the study used another organism, and not in the table's order.

Genes (41): NEIL3 LY96 PLAUR ADAMTSL4 ACHE FCGR1A KL RNASE2 PODXL PYCR1 TEK IDUA ABCG2 DYSF KRTCAP2 ST6GALNAC3 PLAU KDR ADAMTS10 GYG2 AGER MYORG TIMP1 CAT CD82 CDH13 CSF1 ADAMTS14 FUT6 IFNGR2 BTD ENGASE LGALS1 PKHD1 CSF2 CALCRL ST3GAL5 TLR3 COLGALT1 CAPN3 MUC12
Column: mmc2.xlsx-Sheet1-Table_S2_Summary_of_40_glycosylation-related_genes

Paper: PMC10955297
